Paper: PMC7336546
Source: Rummagene, which extracts columns of genes from supplementary tables. Genes are given as human symbols even where the study used another organism, and not in the table's order.

Column: v1.xml-Table_2-Gene
Genes (8): GALE, PIGA, B4GALT1, ST3GAL1, C1GALT1C1, C1GALT1, GNE, ST3GAL4
